Source: Rummagene, which extracts columns of genes from supplementary tables. Genes are given as human symbols even where the study used another organism, and not in the table's order.

Genes (29): PARP9, TRIM25, ISG15, SAMD9, HERC5, HERC6, SP110, EIF2AK2, IFIT5, CMPK2, LGALS3BP, DTX3L, SP100, PARP14, APOL6, USP18, OAS3, IFIH1, UBE2L6, PLSCR1, BST2, IRF9, IFI6, DDX60, MX1, RIGI, OAS2, HELZ2, IFIT1
Column: srep38336.nxml--Gene_Symbol
Caption: up-regulated by 24 h treatment with IFN-α in STAT1 knockout cells (Fig. 6C and **Table 1**)  Microarray data of select ISGsIFN-αIFI6IFIT1MX1IFIH1ISG15OAS2OAS3DDX60HERC6LGALS3BPSP110SAMD9IFITM4PPARP9PARP14IFIT5BST2EIF2AK2DDX58UBE2L6IRF9HELZ2APOL6DTX3LPLSCR1HERC5CMPK2TRIM25SP100USP18

Genes (94): LGALS3BP, STAT2, IFITM1, LAP3, IFI44, HELZ2, IFIT5, PARP9, C1R, PSME2, MX1, XAF1, PSME1, TMEM62, SP110, HLA-B, H2BC26, B2M, H2AC25, FCN2, AGRN, HERC6, ADAR, ISG15, IFIT2, OAS3, PLSCR1, APOL6, OAS2, TRANK1, CFB, IFIT1, TRIM14, USP18, SERPINE1, SAMD9L, FKBPL, HERC5, SLC6A14, MYD88, SP100, RBM43, RSAD2, SAMHD1, HLA-C, LAMP3, ATF5, BST2, DTX3L, UBA7, ZNFX1, NMI, TAP1, TLR3, OASL, MAP2, IRF9, PHF11, HES4, CXCL10, RASGRP3, HLA-E, IER3, TRIM25, CMPK2, PML, SHFL, CD68, PARP12, HLA-A, EIF2AK2, IFI6, SAMD9, CASP7, TLE4, IFI27, PNPT1, RNF213, RIGI, PSMB8, OGFR, EPSTI1, NOX1, DDX60, TDO2, CNP, TDRD7, IFIH1, DUSP5, UBE2L6, TRIM21, TRIM56, PARP10, PARP14
Column: srep38336-s2.xlsx-Sheet1-Unnamed_2
Caption: Supplementary Dataset

Paper: PMC5144079
